Paper: PMC7118025
Source: Rummagene, which extracts columns of genes from supplementary tables. Genes are given as human symbols even where the study used another organism, and not in the table's order.

Column: 41436_2019_720_MOESM4_ESM.xlsx-S1_2_Pathogenic_variants-Gene
Caption: of pathogenic germline variants relative to the number of patients sequenced was calculated (Table S**1.3**)  Supplementary table S1
Genes (32): HRAS PALB2 NF1 BRIP1 RB1 VHL MITF RAD51D BMPR1A BRCA1 ATM TP53 FH SDHA MLH1 BLM APC RAD51C NTHL1 NBN MUTYH BAP1 PTCH1 BRCA2 MSH2 MSH6 PMS2 AXIN2 RAD50 SDHC FANCC SDHB

Column: 41436_2019_720_MOESM4_ESM.xlsx-S1_3_Gene_Mutation_Frequency-Genes
Caption: of pathogenic germline variants relative to the number of patients sequenced was calculated (Table S**1.3**)  Supplementary table S1
Genes (129): FANCB BRIP1 CDKN2A MET PALB2 PTEN NF1 CTNNA1 FANCM ALK POLE ERCC4 FANCG RAD50 SLX4 BARD1 PRSS1 KIT WRN ENG RPS26 MC1R RPS10 TMEM127 SPRED1 GREM1 DICER1 HOXB13 RPL11 SMARCE1 EGFR PALLD RAD51D FH RPS7 BRCA2 RAD51C STK11 CEP57 GATA2 SDHAF2 BAP1 NHP2 MRE11 SUFU CDKN1C MITF RPL35A RPS20 BUB1B MSH2 SMARCB1 FANCL FANCF CTC1 KIF1B VHL SMARCA4 CEBPA RUNX1 BMPR1A MAX CDH1 RPS24 POLD1 RPS19 NBN RPL26 NTHL1 PMS2 ABRAXAS1 NOP10 TP53 DKC1 MLH1 SDHC TINF2 ATM MLH3 MSH6 CASR TSC1 PIK3CA RB1 MEN1 HRAS TSC2 BLM BRCA1 SDHD CTRC MUTYH SDHB AKT1 PTCH1 PRKAR1A GALNT12 TERT WT1 FANCI RPL5 SPINK1 FANCA RECQL4 FLCN PTCH2 RET PDGFRA SDHA RINT1 CDC73 EZH2 CDK4 FANCD2 XRCC2 CDKN1B NF2 SMAD4 EGLN1 FANCE POT1 GPC3 FANCC AXIN2 MSH3 GATA1 APC DIS3L2 PHOX2B

Column: 41436_2019_720_MOESM4_ESM.xlsx-S1_4_List_of_DRGs-Homologous_Recombination_11_1_altered_in_UC
Caption: of pathogenic germline variants relative to the number of patients sequenced was calculated (Table S**1.3**)  Supplementary table S1
Genes (49): ERCC2 DDB2 BRIP1 FANCG SLX4 FANCC ERCC5 MLH1 BRCA2 FANCD2 PCNA MRE11 ERCC4 BARD1 FANCE FANCB NBN UBE2T FANCA ERCC3 ATM MUTYH FANCM PALB2 FANCI CHEK2 POLH NTHL1 RECQL4 PMS2 BLM RAD51C RAD51 XPC GEN1 POLE RAD54L BAP1 ATR XPA XRCC3 FANCF BRCA1 WRN FANCL POLD1 MSH6 MSH2 SMAD4

Column: 41436_2019_720_MOESM4_ESM.xlsx-S1_5_ExAC_Gene_Coverage-Gene
Caption: of pathogenic germline variants relative to the number of patients sequenced was calculated (Table S**1.3**)  Supplementary table S1
Genes (19): MUTYH BRIP1 FANCC MSH2 RAD51C BMPR1A PALB2 BLM MSH6 NTHL1 NBN BRCA1 RAD51D CHEK2 ATM MLH1 BAP1 PMS2 BRCA2

Column: 41436_2019_720_MOESM4_ESM.xlsx-S1_6_Enrichment_Analysis-gene
Caption: of pathogenic germline variants relative to the number of patients sequenced was calculated (Table S**1.3**)  Supplementary table S1
Genes (15): BLM MSH6 RAD51D RAD51C BRCA2 MSH2 PMS2 BAP1 MUTYH MLH1 BRCA1 BRIP1 PALB2 ATM NBN

Column: 41436_2019_720_MOESM4_ESM.xlsx-S1_7_Actionability-Gene
Caption: of pathogenic germline variants relative to the number of patients sequenced was calculated (Table S**1.3**)  Supplementary table S1
Genes (13): PALB2 MSH6 RAD51D MSH2 TP53 BRCA2 RAD51C PMS2 APC MLH1 ATM BRCA1 BRIP1

Column: 41436_2019_Article_720.nxml--Genes
Caption: patients was 18.6%. Lynch syndrome gene variants represented 5.9% of the total 18.6% (Table **3**)  Actionable germline variants in urothelial carcinoma and potential therapeutic implicationsMLH1, MSH2, MSH6, PMS2Monoallelic MUTYHCHEK2APCTP53ATMRAD51C/DPALB2BRIP1BRCA1/2
Genes (10): MSH2 FH FANCC ATM CHEK2 MUTYH BRCA2 MITF MLH1 BRCA1

Column: 41436_2019_Article_720.nxml--Gene_s
Genes (6): TP53 APC PALB2 CHEK2 BRIP1 ATM
